Source: Rummagene, which extracts columns of genes from supplementary tables. Genes are given as human symbols even where the study used another organism, and not in the table's order.

Genes (11): AMPD1, ANKRD1, ATF3, CD36, CORO6, FABP5, G0S2, GAPDH, PNPLA2, TNNC1, TNNI2
Column: mmc1.docx-0-Gene_name

Paper: PMC11979992
